Paper: PMC12004686
Gene lists read by software from the paper's tables and supplementary files (Rummagene). Names were converted to human gene symbols, whatever the organism studied; row order is not kept.

Column: 12915_2025_2205_MOESM3_ESM.xlsx-Methylation-A
Genes (343): SKI GRIK1 GSE1 YPEL2 ST6GAL1 SLC1A7 MYLK EGFR KCNK10 N4BP2L1 RBM12B SHPK CNNM2 PAQR9 ANAPC4 SFXN5 CPEB4 THADA TRPM8 TPCN1 PPIL4 FOXK1 SEC24A N4BP1 DTNB TSPAN9 WIPI2 HLF ANO7 PCNX1 PARD3 EIF4G3 ANKRD12 CCDC92 SPTBN1 PNISR CMTM4 SRGAP2B ADGRD1 ESR1 ATP9B YBX1 GPHN LOC124905135 FAM107B LRRC8A MPHOSPH8 TAF1D CLIP1 STAT6 ZBTB20 BTBD1 MRC2 MAPK1 ZC3H6 IRF2 RNF144B RIOK3 PGM3 NCOA7 TRIOBP ACVR1 PPP6R1 MED13L ATP6V1H RBPMS ANO1 LRRK2 GNAO1 FOXN3 SH3PXD2B XRN1 MPL NPEPPS SMARCA2 GFRA1 SYN3 GORAB EPB41L2 DGAT2 PPFIBP1 MYOM1 MAPKAPK2 ZFHX3 HNRNPM NT5C2 TUBE1 MACF1 KLF12 UBAC2 NFIA ZNF277 LDLRAD4 DDX46 WWTR1 DGCR2 ABLIM1 DIAPH1 UBE2K LARP4B SLC35B3 YAP1 LRRC28 TRAM2 UACA PRRC2C WWOX APBB2 ARHGEF10L ZBTB16 LPP DIP2C DPYS RNF130 EHBP1 SUSD6 ANKRD11 FOXN2 AP2A2 SFPQ PPP2R5C ARHGAP35 LIN7A NID1 MYO1B SNED1 PIEZO2 DOCK6 SDC2 UBE2E2 GNG12 STX18 PCCA NHSL1 CA5A TSPAN14 WDFY2 POLR3B SVOPL WAPL IARS2 SNX18 ASAH1 PDLIM5 ATXN1 PACS1 PLG EPC1 LOC124900647 ABLIM3 DLC1 UBR5 MEMO1 CUX1 TOP2B CYP1B1 TEX30 ARHGAP15 VPS54 MICAL2 PITPNB LIMS2 SPSB1 DAO NFIC CABLES1 SNRK RARRES1 ATIC PLEKHA2 MYO9B ANK3 STX17 HNRNPC CECR2 GALNT2 MAP3K2 SLC30A5 DAB2IP IL1RAP HSPA8 GSTA2 IL1R1 NCOA2 KLF9 LRCH1 TFG ZC3H4 PSD3 LCP1 MGMT RAPGEF6 AOPEP FOXP1 RAPH1 RNF149 CDC73 TBC1D19 XXYLT1 ZFAND3 PDS5A CYP4V2 SNX9 MTSS1 PGM1 HEMK2 SFT2D2 FMR1 PAG1 JAZF1 ALPL ITSN1 PBX3 GANAB HELZ ERN1 PXN STARD13 SHC2 MAST4 WASL ERMAP PMM2 PER2 APBB1IP NRP2 SMAP1 NFIX SLC15A4 FBXL5 SORBS1 GALNT18 SORCS2 SYBU SARDH ITGB1 LIMS4 GPCPD1 QKI ZCCHC14 USP48 PYGL ZMYM2 IRF8 VAV2 MICAL1 CAMK1D CHST15 PICALM SNX14 IREB2 PAPSS2 RSBN1L AQP9 FGFR1OP2 ATP13A3 RMND5A MTUS1 TRIO APOL3 LIPC B4GALT1 PSAP DOCK7 PTPN1 DAPK1 KANK1 NPLOC4 ABCG8 SPOP SGMS1 ZNF438 PALM2AKAP2 NDFIP1 BCOR RBM33 SLC38A11 GNAI1 L3MBTL4 SLC25A36 TBC1D1 FIGN ELP3 RNF152 GNB5 TRIP12 SORBS2 FHIT MTHFS ADAM19 MEF2A ARHGEF7 MRTFA MAPRE3 INHBA AFF1 SOAT1 GNAQ BACH1 THUMPD3 MAPK6 PPP3CC ALDH1A1 TOB2 NRP1 ACACB SLC25A32 SS18 CADM1 PRKAG2 PSMB1 KIDINS220 TRIM24 DHRS3 SERINC5 MYLK4 CCDC102B COBLL1 FN1 TMEM167A TCF12 RASL12 SPEN NEK6 JAK1 TAOK1 DOCK1 ACSL1 NSD1 TEX2 RAI14 CDH2 TMEM18 CLIC4 ZNF618 CLMN PFDN1 PSMB7 ARID1B SLC20A2 SLC25A37 PTPRD FAM20A

Column: 12915_2025_2205_MOESM4_ESM.xlsx-Sheet1-gene
Genes (35): GSTA2 DPYS GNAO1 GFRA1 DAPK1 CECR2 TRPM8 ALPL ABLIM3 GNAI1 SORCS2 ESR1 LIPC ADGRD1 APBB1IP HLF DLC1 PLG CYP1B1 CDH2 SHC2 CLIC4 MYOM1 DAO ABCG8 AQP9 CA5A PIEZO2 ZBTB16 FN1 SARDH PAQR9 FIGN CADM1 FAM20A
